Gene lists read by software from the paper's tables and supplementary files (Rummagene). Names were converted to human gene symbols, whatever the organism studied; row order is not kept.

Genes (9): ARNT2, E2F1, FOXO1, IRF5, POU3F1, RUNX3, SP1, SPI1, TF
Column: TRC2-8-e12244.nxml--Unnamed_9
Caption: the enhancers and found a total of 323 common variants (minor allele frequency > 0.0**1**)  Regulatory SNP effects on transcription factor binding affinityTFPOU3F1SPI1IRF5SP1FOXO1RUNX3E2F1NR2F2, POLR2A, TEAD4, TAL1ARNT2

Genes (106): ARNT2, ATF5, ATF6, BMAL1, BPTF, CEBPZ, E2F1, E2F3, E2F6, EGR3, EGR4, EHF, ELF1, ELF2, ELF3, ELF5, EOMES, EPAS1, ETS1, ETV4, FOS, FOXA1, FOXA3, FOXD3, FOXF1, FOXF2, FOXI1, FOXJ2, FOXJ3, FOXM1, FOXO1, FOXO3, FOXO4, FOXP2, FOXQ1, FUBP1, GCM1, GFI1B, GLI1, GLI2, GLI3, GLIS3, HIF1A, HOXD10, HOXD9, HSF1, HSF2, IRF1, IRF2, IRF3, IRF4, IRF5, IRF7, IRF8, IRF9, KLF1, KLF3, KLF8, MAFA, MAZ, MYF6, MYOD1, NEUROD1, NFYC, NHLH1, NKX3-2, NR0B1, NR2F2, NR3C2, PBX3, PDX1, PLAG1, POU3F1, POU5F1, PPARG, PRDM1, PTF1A, REL, RUNX1, RUNX2, RUNX3, SMARCC1, SOX18, SOX9, SP1, SP2, SP3, SP4, SPI1, SPIB, STAT2, TAL1, TBX2, TCF12, TCF3, TFDP1, THRB, TLX1, WT1, XBP1, ZBTB7A, ZBTB7B, ZEB1, ZFX, ZNF148, ZNF423
Column: TRC2-8-e12244-s005.xlsx-Supplemental_Table_S3-Unnamed_10
Caption: binding disruption scores for the SNP alternate and reference alleles are provided in Table **S3**  Supporting Information  Click here for additional data file

Genes (14): ELF1, ETS1, ETV4, FOS, FOXM1, HSF1, IRF4, IRF5, NR2F2, PBX3, SP1, SPI1, STAT2, TF
Column: TRC2-8-e12244-s002.xlsx-Supplemental_Table_S4-Unnamed_3
Caption: out of which 19 showed a signal above baseline in the ChIP‐Seq data (Table **S4**)  Supporting Information  Click here for additional data file

Paper: PMC8864953
